Paper: PMC12272623
Gene lists read by software from the paper's tables and supplementary files (Rummagene). Names were converted to human gene symbols, whatever the organism studied; row order is not kept.

Column: mmc2.xlsx-Table_S3-Unnamed_2; mmc2.xlsx-Table_S5-Unnamed_1; mmc2.xlsx-Table_S16-Unnamed_2
Genes (71): IL17C, SULT1A1, TNFSF11, ARTN, IL17A, CCL28, IL20RA, IL10RA, CXCL5, IL2RB, CCL19, NTF3, CDCP1, CD40, CXCL11, CX3CL1, LIF, S100A12, HGF, LTA, CST5, TNFSF14, FGF19, SIRT2, IFNG, CSF1, IL5, NGF, CD244, CXCL10, IL10, CCL11, CCL2, IL12B, IL7, CCL4, IL22RA1, TNFRSF9, CD274, TGFA, CXCL9, IL6, CCL20, CCL25, CCL13, CD6, IL10RB, AXIN1, CCL23, MMP10, TNF, TNFSF10, CXCL6, CXCL1, NRTN, IL13, CCL7, TSLP, TNFSF12, IL2, LIFR, ADA, DNER, IL4, TNFRSF11B, SLAMF1, KITLG, CD5, OSM, IL18, CCL8

Column: mmc2.xlsx-Table_S6-Unnamed_1
Genes (23): IL18, SLAMF1, CCL4, CD40, SULT1A1, TNFSF11, ADA, HGF, IL17A, TGFA, IL12B, LIF, IFNG, NRTN, IL2, OSM, CXCL1, LTA, FGF19, DNER, IL4, IL10, TNFSF14

Column: mmc2.xlsx-Table_S17-Unnamed_2
Genes (16): TNFRSF11B, IL2, NGF, CCL13, IL6, CXCL5, OSM, IL2RB, IL5, TSLP, TNF, NRTN, CCL11, CCL23, CD244, IL18
